Gene lists read by software from the paper's tables and supplementary files (Rummagene). Names were converted to human gene symbols, whatever the organism studied; row order is not kept.

Genes (24): ACAA2, ACAD9, ALDOA, ATP5F1A, BCKDHA, BCKDK, CAP1, CCT8, CFL1, CORO1A, CYCS, FH, GARS1, GATD3, GOT2, HADHA, HADHB, HK1, NDUFB6, NME1, PRDX3, PRDX5, SOD1, SOD2
Column: JCMM-29-e70473.nxml-TABLE_3-Gene_name

Paper: PMC11897055
